Gene lists read by software from the paper's tables and supplementary files (Rummagene). Names were converted to human gene symbols, whatever the organism studied; row order is not kept.

Genes (2063): A4GALT, AACS, AAR2, ABCA1, ABCC1, ABCE1, ABCF1, ABCF2, ABI1, ABL2, ABTB2, ACBD3, ACO1, ACOD1, ACOT9, ACOX3, ACSL1, ACSL3, ACSL4, ACSL5, ACTG1, ACTR3, ACVR1, ACVR1B, ACVR2A, ADA, ADAM17, ADAMDEC1, ADCY9, ADGRE2, ADGRE5, ADIPOR1, ADIPOR2, ADM, ADNP2, ADORA2A, ADORA2B, ADPRS, ADRM1, ADSS2, ADTRP, AEBP2, AEN, AFDN, AFF4, AFG2B, AGAP6, AGFG1, AGO2, AGO3, AGRN, AHCTF1, AHR, AHSA1, AIFM2, AIMP2, AK4, AK6, AKIRIN1, AKIRIN2, AKR1B1, AKR1C1, AKT1S1, AKT3, ALAS1, ALCAM, ALG2, ALYREF, AMD1, AMMECR1L, AMPD3, ANAPC10, ANGPTL4, ANKLE2, ANKRD1, ANKRD12, ANKRD27, ANKRD28, ANKRD33B, ANKRD37, ANKRD54, ANXA5, ANXA7, AP1S2, AP1S3, APOL1, APOL2, APOL3, APOO, AQP9, ARAP2, ARC, ARCN1, AREG, ARF1, ARF4, ARF6, ARFGAP3, ARHGAP10, ARHGAP21, ARHGAP31, ARHGDIA, ARHGEF2, ARID2, ARID4B, ARID5A, ARID5B, ARL2BP, ARL4A, ARL5B, ARL6IP6, ARL8A, ARL8B, ARMC5, ARRDC3, ARRDC4, ARSB, ASAP1, ASAP2, ASB6, ASH1L, ASNS, ASNSD1, ASPH, ASXL1, ATAD3A, ATAD3B, ATF2, ATF3, ATF4, ATF5, ATF6, ATF7IP2, ATG101, ATL2, ATP11C, ATP13A3, ATP1A1, ATP1B1, ATP2A2, ATP2B1, ATP2C1, ATP6V1G1, ATXN1, AZIN1, B3GALT6, B3GNT5, B4GALT1, B4GALT4, B4GALT5, BAALC, BACC1, BACH1, BAG3, BAMBI, BANP, BASP1, BATF, BAZ1A, BCAR3, BCAT1, BCCIP, BCL10, BCL11A, BCL2, BCL2A1, BCL2L1, BCL2L11, BCL3, BCL6, BCL9L, BCORL1, BDP1, BEST1, BET1, BHLHE40, BID, BIRC2, BIRC3, BLVRA, BMAL2, BMP1, BNIP1, BNIP3, BOD1, BOLA2B, BRAF, BRD1, BRD2, BRD4, BRIX1, BRMS1L, BRPF3, BTAF1, BTBD19, BTBD7, BTF3, BTG1, BTG2, BTG3, BUB3, BYSL, BZW1, BZW2, C11orf96, C17orf58, C1QTNF1, C1orf122, C1orf159, C1orf198, C1orf216, C3orf38, C5AR1, C5orf15, C8orf33, C8orf76, CADM1, CALU, CAMK1G, CAMKK2, CAMSAP2, CAMTA1, CANT1, CAPN15, CAPN2, CARD16, CASP1, CASP4, CASP7, CASZ1, CBLL1, CBR3, CCDC50, CCDC59, CCDC71L, CCDC82, CCDC86, CCDC9, CCDC93, CCL1, CCL19, CCL2, CCL20, CCL22, CCL24, CCL7, CCL8, CCNA1, CCNC, CCND1, CCNJ, CCNK, CCNL1, CCNT1, CCNT2, CCNYL1, CCR5, CCR7, CCRL2, CCSER2, CCT2, CCT3, CCT4, CCT5, CCT6A, CD274, CD38, CD40, CD44, CD48, CD55, CD58, CD80, CD82, CD83, CDC37, CDC37L1, CDC42, CDC42EP2, CDC42EP3, CDC42EP4, CDC42SE1, CDC42SE2, CDC73, CDCA4, CDK12, CDK16, CDK17, CDK4, CDK5RAP2, CDK6, CDK7, CDKN1A, CDKN2B, CDV3, CDYL, CDYL2, CEBPB, CEBPZ, CELF1, CEMIP2, CEP135, CEP170, CEP170B, CEP20, CEP85L, CERS4, CFB, CFLAR, CGAS, CHD1, CHD4, CHERP, CHIC2, CHM, CHMP1B, CHMP2B, CHMP4B, CHORDC1, CHRAC1, CHST2, CHST7, CHUK, CIAPIN1, CISH, CKAP4, CKB, CKS2, CLASP2, CLCF1, CLDND1, CLEC4D, CLEC4E, CLEC5A, CLIC1, CLIC2, CLIC4, CLINT1, CLIP2, CLK3, CLUH, CMTM6, CNNM4, CNOT4, CNTLN, COA6, COA7, COG3, COL5A3, COL6A1, COL6A2, COMMD1, COP1, COPS2, COQ10B, COX17, COXFA4L3, CPEB2, CPEB4, CPM, CPNE8, CPSF6, CPSF7, CRAMP1, CRCP, CREB5, CREM, CRIM1, CRK, CRY1, CS, CSF1, CSF2, CSF2RA, CSF3, CSKMT, CSNK1A1, CSNK1G1, CSNK1G3, CSNK2A2, CSRNP1, CSRNP2, CTNNA1, CTNNB1, CTPS1, CUL1, CUL4A, CUX1, CWF19L1, CXCL1, CXCL10, CXCL2, CXCL3, CXCL5, CXCL6, CXCL8, CYB5A, CYB5D1, CYB5R3, CYCS, CYLD, CYP20A1, CYP27B1, CYP51A1, CYP7B1, CYRIA, CYTH2, CYTH3, CYTIP, DAXX, DCAF1, DCAF13, DCUN1D1, DCUN1D3, DCUN1D5, DDA1, DDIT3, DDIT4, DDR1, DDX10, DDX18, DDX21, DDX31, DDX39A, DDX3X, DDX3Y, DDX47, DDX5, DDX50, DDX56, DDX59, DDX60L, DEK, DENND4A, DENND5A, DERL1, DESI1, DESI2, DGAT2, DGCR8, DGKH, DHX15, DHX33, DHX34, DHX36, DHX37, DIABLO, DIMT1, DIS3, DKC1, DLD, DLGAP4, DLL4, DMWD, DNAAF1, DNAJA1, DNAJA4, DNAJB1, DNAJB11, DNAJB4, DNAJB5, DNAJB6, DNAJB9, DNAJC2, DNAJC25, DNAJC3, DNAJC8, DNM1L, DNPEP, DNTTIP2, DOCK4, DOCK7, DOHH, DOLK, DOT1L, DPH1, DPH2, DPH3, DPM1, DPYSL3, DRAM1, DSE, DTX2, DTX4, DUS3L, DUSP1, DUSP10, DUSP16, DUSP2, DUSP4, DUSP5, DUSP6, DUSP8, DVL1, DVL3, DYNC1H1, DYNC1I2, DYNLT3, DYNLT4, DYRK3, E2F3, E2F4, E2F6, EAF1, EBI3, EBNA1BP2, ECE1, ECPAS, EDEM1, EDN1, EEF1AKMT3, EEIG2, EFHD2, EFR3A, EGR1, EGR2, EGR3, EHD1, EIF1, EIF1AX, EIF1B, EIF2A, EIF2AK3, EIF2S1, EIF2S2, EIF3A, EIF3B, EIF3J, EIF3M, EIF4A1, EIF4A3, EIF4E, EIF4ENIF1, EIF4G1, EIF4G2, EIF5, EIF5A, EIF5B, ELAVL1, ELF4, ELL, ELL2, ELOA, ELOVL5, ELOVL7, EMD, EML4, EMP3, ENC1, ENO1, ENTPD7, EOGT, EPB41L3, EPG5, EPM2AIP1, ERBIN, EREG, ERICH1, ERN1, ERO1B, ERP44, ERRFI1, ESF1, ETF1, ETS2, ETV3, ETV5, ETV6, EWSR1, EXOC5, EXOSC2, EXOSC6, EYA3, EZH2, EZR, F3, FADS3, FAIM, FAM107B, FAM133B, FAM177A1, FAM193A, FAM20B, FAM219A, FAM241A, FAM53C, FAR1, FARP2, FARSB, FASN, FASTKD2, FASTKD5, FBRS, FBXL12, FBXL19, FBXL5, FBXO30, FBXO42, FBXW7, FCAMR, FCAR, FCGR2A, FCHSD2, FERMT2, FERMT3, FGFRL1, FH, FHIP1B, FHOD1, FICD, FJX1, FKBP4, FKBP5, FKRP, FKTN, FLCN, FLT1, FLVCR2, FMN1, FMNL1, FMNL2, FMNL3, FNBP1, FNBP4, FNDC3B, FNIP2, FOSB, FOSL1, FOSL2, FOXO3, FOXP1, FPR1, FPR2, FRY, FSCN1, FSD1L, FSTL3, FTH1, FUBP1, FUNDC2, FUS, FUT4, FZD1, G0S2, G3BP1, GAB2, GABBR1, GABPB1, GADD45A, GADD45B, GADD45G, GAR1, GARS1, GART, GBE1, GBP1, GBP2, GBP3, GBP4, GBP5, GCH1, GCLM, GDI1, GEM, GEMIN4, GFPT1, GFPT2, GJB2, GK, GLA, GLRX, GLRX3, GLS, GLTP, GMEB1, GMEB2, GMPPB, GNA12, GNA13, GNA15, GNAI3, GNB1, GNE, GNL2, GNL3, GOLGA3, GOLGA4, GOLGA7, GOLT1B, GORASP2, GOSR2, GPAT4, GPATCH4, GPBP1, GPC1, GPD2, GPR132, GPR137B, GPR157, GPR183, GPR35, GPR84, GPSM1, GRAMD1A, GRAMD2B, GRINA, GRPEL1, GRWD1, GSAP, GSDME, GSPT1, GSR, GSTM3, GTF2A1, GTF2B, GTPBP1, GTPBP2, GTPBP4, GYPC, H2AX, H3-3B, HAPSTR1, HAUS2, HBEGF, HCAR2, HCAR3, HCFC2, HCK, HDAC9, HDGF, HDIP1, HEATR1, HELZ2, HES1, HES4, HEXIM1, HEY1, HGS, HIF1A, HIGD1A, HILPDA, HIP1, HIPK3, HIVEP1, HIVEP2, HIVEP3, HK2, HLA-DRA, HLA-F, HLX, HMBOX1, HMGCR, HMGCS1, HMOX1, HNRNPA0, HNRNPA1, HNRNPA2B1, HNRNPA3, HNRNPAB, HNRNPC, HNRNPF, HNRNPH1, HNRNPH2, HNRNPH3, HNRNPK, HNRNPM, HNRNPR, HNRNPU, HPRT1, HS3ST3A1, HS3ST3B1, HSD11B1, HSD17B7, HSP90AA1, HSP90AB1, HSPA13, HSPA1A, HSPA1B, HSPA5, HSPA6, HSPA8, HSPA9, HSPD1, HSPE1, HSPH1, HUWE1, HYCC1, HYOU1, IBTK, ICAM1, ICE1, ICOSLG, ID2, IDH3A, IDI1, IDO1, IER3, IER3IP1, IER5, IFNGR2, IFRD1, IFRD2, IGFBP4, IGSF8, IL10, IL12B, IL15, IL15RA, IL18, IL1A, IL1B, IL1R1, IL1RN, IL23A, IL27, IL2RA, IL36G, IL3RA, IL4I1, IL4R, IL6, IL6R, IL6ST, IL7, IL7R, ILF2, ILF3, ILKAP, IMPA1, INF2, ING3, INHBA, INO80, INO80C, INPP1, INPP5E, INSIG1, INSIG2, INTS6, IPO4, IPO5, IPO7, IPPK, IQGAP1, IRAK2, IRAK3, IRF1, IRF7, IRF8, IRGQ, ISG20L2, ISOC1, ITGA1, ITGA6, ITGAV, ITGB8, ITPRIP, IVNS1ABP, IWS1, JAG1, JAK1, JAK3, JARID2, JMJD4, JMJD6, JOSD1, JPT2, JUN, JUNB, KANK1, KAT6A, KATNA1, KATNBL1, KBTBD8, KCNA3, KCNE1, KCNJ2, KCNK5, KCNN4, KCTD10, KCTD7, KDELR2, KDM1A, KDM6A, KDM6B, KDM7A, KEAP1, KHDRBS1, KHSRP, KIAA0232, KIAA1191, KIF1B, KIF5B, KITLG, KLC2, KLF10, KLF5, KLF6, KLHL12, KLHL21, KLHL28, KLHL5, KLHL9, KMO, KMT5A, KPNA1, KPNA2, KPNA4, KPNB1, KRAS, KRR1, KTN1, KYNU, LAMB3, LAMP3, LAMTOR3, LANCL2, LARP1, LARP1B, LARP4, LARS1, LCOR, LCP2, LDHA, LDLR, LETM1, LHFPL2, LIF, LIG3, LIG4, LILRA5, LILRB4, LIMK2, LITAF, LMNB2, LONRF1, LPAR1, LPCAT1, LPGAT1, LPIN1, LRCH1, LRP12, LRP8, LRRC3, LRRC32, LRRC40, LRRC41, LRRC42, LRRC59, LRRC8B, LRRFIP2, LSS, LTV1, LUC7L, LY6K, LYAR, LYN, LYRM4, LYST, MACF1, MAFF, MAFG, MAFK, MAGOH, MAGT1, MAK16, MAML2, MAMLD1, MANF, MAP1LC3A, MAP2K3, MAP3K20, MAP3K4, MAP3K5, MAP3K8, MAP4, MAP4K4, MAP4K5, MAPK1IP1L, MAPK6, MAPK7, MAPK8, MAPKAPK2, MAPKAPK5, MAPKBP1, MAPRE1, MARCHF3, MARCHF9, MARCKSL1, MARK3, MARS2, MAT2A, MATR3, MB21D2, MCL1, MCOLN2, MCTP1, MDFIC, MDM2, ME1, MEAK7, MED1, MED10, MED13, MED13L, MED15, MED17, MED26, MED27, MEMO1, MEPCE, MET, METAP2, METRNL, METTL1, METTL2A, METTL2B, MEX3C, MFHAS1, MFSD2A, MGAT2, MGAT5, MGLL, MIB1, MICAL3, MICALL1, MICALL2, MIER1, MIER3, MIMS1, MINDY3, MIOS, MIS12, MLH1, MMD, MMP1, MMP10, MMP14, MMP19, MMP7, MNMIP1, MOB1B, MOB2, MOB3C, MOB4, MORC3, MORF4L2, MPHOSPH10, MPHOSPH6, MPZL1, MRAS, MREG, MRNIP, MRPL32, MRPL36, MRPS17, MSANTD3, MSC, MSMO1, MSN, MSTO1, MT1E, MT1X, MT2A, MTF1, MTHFD1L, MTHFD2, MTHFD2L, MTMR14, MTMR9, MTPAP, MTRF1L, MTRR, MTSS1, MVD, MVK, MXD1, MYBBP1A, MYC, MYO1B, MYO1C, MYO1G, N4BP1, N4BP2L1, NAA15, NAA25, NAA50, NAB1, NABP1, NAF1, NAMPT, NAT10, NAV1, NAV2, NBN, NBPF20, NCBP2, NCDN, NCF2, NCK2, NCOA5, NCOR2, NCR3LG1, NCS1, NDE1, NDEL1, NDST2, NDUFA6, NDUFAF4, NECTIN2, NEDD4, NEDD4L, NEDD9, NEMP1, NETO2, NEU3, NFAT5, NFATC1, NFE2L2, NFIL3, NFKB1, NFKB2, NFKBIA, NFKBIB, NFKBID, NFKBIE, NFKBIZ, NFYA, NGDN, NIBAN1, NIFK, NINJ1, NIP7, NIPA2, NIPAL4, NLN, NME1, NME1-NME2, NMT2, NOB1, NOC3L, NOC4L, NOCT, NOL10, NOL11, NOL6, NOLC1, NOM1, NOP14, NOP16, NOP2, NOP56, NOP58, NOTCH3, NPC1, NPIPB4, NPIPB5, NPLOC4, NPM1, NPTN, NQO1, NR3C1, NR4A1, NR4A2, NR4A3, NRAS, NRIP3, NRP1, NRP2, NSMAF, NSMF, NSUN2, NSUN3, NSUN4, NUB1, NUCLEOLIN, NUDCD1, NUDT4, NUMB, NUP153, NUP188, NUP205, NUP35, NUP54, NUP58, NUP88, NUP93, NUP98, NUS1, NXF1, NXT1, NXT2, OCSTAMP, OGFOD1, OGFRL1, OLA1, OLFM2, OLR1, OPN3, OPTN, ORMDL2, OSBP, OSER1, OSGIN1, OSGIN2, OSM, OSTC, OTUD1, OTUD4, OXSR1, P2RX4, P2RX7, P4HA1, PA2G4, PAG1, PAICS, PAK1IP1, PAK2, PALLD, PANK3, PANX1, PAPSS2, PARP12, PARP14, PATL1, PAXIP1, PBX4, PCGF3, PCGF5, PCID2, PCSK5, PDCD10, PDCD11, PDCD5, PDE12, PDE4B, PDE4DIP, PDE7A, PDGFB, PDHX, PDIA3, PDIA5, PDK1, PDLIM5, PDPN, PDSS1, PDZD8, PEA15, PEAK1, PEDS1, PELI1, PELO, PES1, PFDN2, PFKFB3, PFKP, PGD, PGM3, PHACTR1, PHACTR2, PHF11, PHF19, PHF20, PHF5A, PHLDA2, PHLDB1, PHLPP2, PHRF1, PI4K2B, PID1, PIGA, PIGV, PIK3AP1, PIK3R5, PIKFYVE, PILRA, PIM1, PIM2, PIM3, PINX1, PIP5K1A, PISD, PITPNA, PITPNB, PITRM1, PKIG, PKNOX1, PLA2G4A, PLA2G7, PLAA, PLAGL1, PLAGL2, PLAUR, PLCB3, PLD1, PLEK, PLEKHF2, PLEKHG2, PLEKHM3, PLK2, PLK3, PLPP1, PLPP3, PLSCR1, PLXNA1, PLXNA3, PMAIP1, PMEPA1, PMM2, PNO1, PNP, PNPLA8, PNPT1, PNRC1, PNRC2, POGLUT1, POLD2, POLR1A, POLR1B, POLR1C, POLR1F, POLR2D, POLR3C, POLR3D, POLR3E, POM121, POMP, POP1, POR, POU2F2, PPA1, PPAN, PPIF, PPIL1, PPP1R10, PPP1R12A, PPP1R15A, PPP1R15B, PPP1R18, PPP1R2, PPP2CA, PPP2CB, PPP2R1B, PPP3CC, PPP4R1, PPP4R2, PPP6R3, PPRC1, PPTC7, PQBP1, PRCC, PRDM1, PRDM2, PRDX1, PRELID3B, PRKAG2, PRKCD, PRMT1, PRMT5, PRNP, PRP4K, PRPF3, PRPF39, PRPF4, PRPF40A, PRRC2A, PRRC2C, PRXL2C, PSD3, PSEN1, PSMA1, PSMA2, PSMA3, PSMA4, PSMA5, PSMA6, PSMB4, PSMC1, PSMC4, PSMD1, PSMD11, PSMD12, PSMD14, PSMD5, PSMD7, PSME2, PSME3, PSPC1, PSTPIP2, PTBP1, PTGER2, PTGER4, PTGIR, PTGS2, PTK2B, PTP4A1, PTPN1, PTPN12, PTPN2, PTPRE, PTPRJ, PTRH2, PTTG1, PTX3, PUF60, PUM3, PURB, PUS1, PUS7, PVR, PWP1, PWP2, PXDC1, PXK, PYROXD1, QTRT2, R3HDM4, RAB10, RAB12, RAB18, RAB1A, RAB21, RAB22A, RAB33A, RAB35, RAB39A, RAB5A, RAB8B, RABGEF1, RABGGTB, RABL3, RAD21, RAE1, RALGAPA1, RALGAPA2, RALGDS, RAN, RANBP1, RAP1B, RAP2C, RAPGEF2, RAPGEF6, RAPH1, RARRES1, RASA2, RASA4B, RASGEF1B, RASGRP1, RASL11A, RASSF4, RBBP8, RBM12, RBM14, RBM14-RBM4, RBM15, RBM17, RBM19, RBM25, RBM27, RBM28, RBM3, RBM4, RBM47, RBM7, RBMX, RBMXL1, RC3H1, RC3H2, RCAN1, RCN1, RDX, REL, RELA, RELB, REXO1, RFFL, RFTN1, RGL1, RGS1, RHBDF2, RHCG, RHEB, RHOB, RHOBTB3, RHOF, RHOG, RHOQ, RHOU, RIF1, RILPL2, RIMKLB, RIMOC1, RIOK1, RIPK2, RIT1, RLF, RND3, RNF11, RNF138, RNF144B, RNF145, RNF19A, RNF19B, RNF2, RNPS1, ROCK2, RP2, RPF2, RPIA, RPL21, RPL22L1, RPL36AL, RPL7L1, RPP40, RPS6KA3, RPS6KC1, RPUSD4, RRAD, RRAS2, RRN3, RRP1, RRP12, RRP7A, RRP9, RRS1, RSL24D1, RSPRY1, RSRC2, RTL6, RTN2, RUFY3, RUNX1, RUSC2, RYBP, SACK1G, SACK1H, SAMD4B, SAMD8, SAMD9L, SAMSN1, SAMTOR, SAP30BP, SAR1A, SAT1, SAV1, SBDS, SBNO1, SBNO2, SC5D, SCAF4, SCAF8, SCARF1, SCML1, SCN1B, SCYL2, SDC4, SDCBP, SDE2, SDF2L1, SDF4, SEC13, SEC23B, SEC24A, SEC31A, SEC61A1, SEC61B, SEC61G, SEH1L, SELENOI, SELENOK, SELENOS, SEM1, SEMA3C, SENP5, SEPTIN11, SERF1B, SERPINB2, SERPINB8, SERPINB9, SERPINE1, SERPINE2, SERTAD1, SESN2, SESTD1, SET, SETD5, SF1, SF3B3, SF3B4, SFMBT1, SFPQ, SGK1, SGMS1, SGMS2, SGPP2, SGTB, SH3BP5, SH3PXD2B, SHF, SHOC2, SIAH2, SIGLEC9, SIK1, SIK3, SINHCAF, SIPA1L1, SIRPA, SKIL, SLAMF1, SLAMF7, SLC11A2, SLC16A1, SLC16A6, SLC19A2, SLC1A2, SLC1A3, SLC25A13, SLC25A25, SLC25A28, SLC25A32, SLC25A33, SLC25A37, SLC25A44, SLC2A1, SLC2A3, SLC2A6, SLC30A5, SLC30A7, SLC35F5, SLC36A4, SLC39A14, SLC39A6, SLC39A8, SLC3A2, SLC41A2, SLC43A2, SLC43A3, SLC52A2, SLC71A1, SLC7A1, SLC7A11, SLC7A5, SLCO3A1, SLCO4A1, SLFN5, SMAD7, SMG1, SMG7, SMG9, SMIM12, SMIM13, SMN1, SMN2, SMNDC1, SMS, SMURF1, SNIP1, SNN, SNRPB, SNRPB2, SNRPD1, SNRPE, SNRPF, SNRPG, SNX10, SNX16, SNX8, SNX9, SOCS1, SOCS3, SOCS4, SOD1, SOX4, SPAG9, SPATA13, SPCS2, SPEN, SPHK1, SPPL2A, SPRED2, SPRING1, SPTY2D1, SQLE, SQOR, SQSTM1, SRC, SREBF1, SRF, SRFBP1, SRGAP1, SRGN, SRI, SRP19, SRP54, SRP68, SRP72, SRPK1, SRPRB, SRRT, SRSF1, SRSF10, SRSF2, SRSF3, SRSF5, SRSF6, SRSF7, SS18, SSBP1, ST3GAL1, ST3GAL2, ST3GAL4, ST8SIA4, STAG1, STARD3NL, STARD4, STARD8, STAT2, STAT3, STAT4, STAT5A, STBD1, STEAP3, STK17A, STK17B, STK26, STK3, STK40, STRAP, STRN3, STX11, STX12, STX3, STX4, STX5, SUB1, SUPV3L1, SURF4, SUSD6, SVIL, SYNCRIP, SYNE3, SZRD1, TAB2, TAB3, TAF13, TAF1D, TAF2, TAF5L, TAGAP, TALDO1, TAMALIN, TANK, TAOK3, TAP1, TAP2, TARS1, TASOR2, TBC1D10A, TBC1D12, TBC1D22B, TBC1D9, TBCA, TBK1, TCEAL9, TCERG1, TCF7L2, TCP1, TDG, TDP2, TDRD7, TENT2, TENT4A, TES, TET2, TEX10, TEX30, TFB2M, TFDP1, TFE3, TFEC, TFG, TFPI, TFPI2, TGFA, TGS1, THAP1, THAP12, THAP2, THBS1, THOC6, TICAM1, TIFA, TIGD5, TIMM17A, TIMM22, TIMM23B, TIMM9, TIMP1, TIPRL, TJP2, TLCD3A, TLE1, TLE4, TLK2, TLNRD1, TLR1, TLR2, TM4SF1, TMA16, TMCC2, TMED2, TMEM106A, TMEM132A, TMEM138, TMEM165, TMEM170A, TMEM185B, TMEM217, TMEM263, TMEM39A, TMEM41B, TMEM63B, TMEM64, TMEM88, TMOD3, TMPO, TNC, TNF, TNFAIP1, TNFAIP2, TNFAIP3, TNFAIP6, TNFAIP8, TNFRSF10A, TNFRSF10B, TNFRSF18, TNFRSF4, TNFRSF9, TNFSF15, TNFSF8, TNFSF9, TNIK, TNIP1, TNIP2, TNIP3, TNPO2, TNS1, TOE1, TOMM34, TOMM5, TOMM70, TOP1, TOPORS, TP53BP2, TP53INP2, TP53RK, TPD52, TPM4, TPST1, TRA2A, TRA2B, TRAF1, TRAF2, TRAF3, TRAF3IP2, TRAF4, TREM1, TRIB1, TRIM16, TRIM21, TRIM24, TRIM36, TRIM56, TRIP10, TRIP12, TRMT10C, TRMT5, TRMT6, TRMT61A, TRNT1, TSC22D1, TSC22D2, TSLP, TSPAN33, TSR1, TTC4, TTLL4, TTYH2, TUBA1C, TUBB, TUBB2A, TUBB4B, TUBB6, TUT1, TVP23B, TWF1, TWNK, TXN, TXNDC5, TXNDC9, TXNL1, TXNL4B, TXNRD1, U2AF1, UAP1, UBA2, UBA6, UBALD2, UBAP1, UBAP2, UBB, UBC, UBE2A, UBE2B, UBE2D1, UBE2D2, UBE2E1, UBE2E2, UBE2H, UBE2J1, UBE2J2, UBE2N, UBE2S, UBE2Z, UBE3A, UBE3C, UBIAD1, UBP1, UBQLN4, UBR4, UBTD2, UBXN2A, UBXN4, UCK2, UFM1, UGCG, UGDH, ULK2, UMPS, UNKL, UPF3B, UPP1, UQCC4, URB1, URB2, URGCP, USO1, USP10, USP12, USP14, USP16, USP24, USP36, USP7, UTP11, UTP14A, UTP15, UTP23, UTP25, UTP3, UTP4, UXS1, UXT, VASP, VAV1, VBP1, VCP, VCPKMT, VDAC1, VEGFA, VIM, VNN1, VOPP1, VPS37A, VPS37C, VRK2, WAPL, WBP4, WDR3, WDR4, WDR43, WDR47, WDR75, WDR89, WHR1, WIZ, WNT5A, WSB1, WSB2, WTAP, XBP1, XIAP, XIRP1, XPO5, YBX3, YIPF6, YJU2, YME1L1, YPEL5, YRDC, YTHDF1, YWHAE, YWHAG, YWHAQ, ZBED4, ZBTB10, ZBTB17, ZBTB35, ZBTB38, ZBTB43, ZBTB46, ZC3H12A, ZC3H12C, ZC3H15, ZC3H18, ZC3H7A, ZC3H7B, ZCCHC7, ZDHHC6, ZDHHC9, ZFAND2A, ZFAND3, ZFP36, ZFR, ZFX, ZFY, ZFYVE16, ZHX1, ZHX2, ZMIZ2, ZMYND19, ZNF121, ZNF140, ZNF143, ZNF146, ZNF189, ZNF202, ZNF207, ZNF267, ZNF274, ZNF277, ZNF281, ZNF326, ZNF335, ZNF513, ZNF518B, ZNF562, ZNF586, ZNF593, ZNF598, ZNF644, ZNF654, ZNF655, ZNF697, ZNF746, ZNF800, ZNFX1, ZNRF1, ZNRF2, ZPR1, ZSWIM4, ZSWIM8, ZUP1
Column: mmc2.xlsx-induced_by_Mtb_in_RPMI_or_BG_me-id
Caption: day 6. Principal-component analysis (PCA) (Figure 2A) and unsupervised hierarchical clustering analysis (Figure 2B; **Table S1**)  Table S1. Gene Expression upon Mtb Stimulation in β-Glucan-Trained Cells and Controls, Related to Figure 2Genes induced by Mtb exposure on day 6 in RPMI- or β-glucan-treated human monocytes with a fold change of at least 1,5 and p < 0.05

Paper: PMC7242907 (part 1 of 3)
